Paper: PMC10512920
Source: Rummagene, which extracts columns of genes from supplementary tables. Genes are given as human symbols even where the study used another organism, and not in the table's order.

Column: IANN_A_2208372_SM6237.xlsx-Table_S2_Quantified_CSF_protein-Gene
Caption: Supplemental Material  Click here for additional data file
Genes (1736): GLG1, CMPK1, HYOU1, CADM4, CHPF, ATRN, B3GAT1, UFC1, CNTN2, CBLN1, GALNT4, ALDOC, BID, ARHGAP36, ASPH, OLFML2B, FXYD6, SH3BGRL, RGN, TMEM248, NME3, GMFB, VAT1, ST8SIA3, TMEM132D, TNNC2, TMEM123, SORT1, GLO1, EEF1A1, PIK3IP1, FRRS1L, NPDC1, POFUT2, NDRG2, PPP5C, ATF6B, LAMP1, SEZ6, CHAD, PRSS2, STX1A, PTK7, CD59, PRKCSH, EPHB3, FN1, MAN1A2, GSS, ERAP2, UBA1, LCN2, SERPINF2, FMOD, ESAM, GNAS, PSMB6, CAPZA1, GALNT12, CCDC126, SLC38A10, LRP4, C1QTNF5, APEH, C1QC, DGCR2, CST1, SEMA3E, LILRB4, HPRT1, ANGPTL4, PLXNA4, TFPI, RPN2, POMK, SUMO2, SCN4B, PLTP, F10, FABP3, CLSTN1, JAM3, H3-4, CPVL, SERPINA7, CRH, GPR158, BPNT2, NSG1, OGFOD3, NDRG4, NUCB1, C1GALT1, DDAH1, NELL2, PRKAR1A, SH3BGRL3, ENPP5, PLS3, LGI1, GNS, CPLX1, PCSK1N, PLD4, ABHD14B, LY86, NTRK3, PRSS23, AGA, B4GALT1, GGT7, PENK, PLXND1, NPTN, PSMB5, POSTN, HEBP1, STX7, FLT4, NETO2, CALCA, COL6A3, DBH, COL5A1, RGS10, NCSTN, TMEM132A, NHERF1, IL1RAPL1, C3, PGD, ST8SIA5, LOXL3, PTPRU, NLGN3, RNASET2, VWC2, APLP2, MGP, RAB14, GALNT7, ASRGL1, AARS1, SIGLEC9, HBEGF, ADAM22, TUBA1A, YWHAH, MYH6, SLITRK4, SMPD1, DPP6, AXL, PRG4, PF4V1, SLC39A12, VIM, FSTL5, CNTN1, MMP24, MARCKS, A2M, HGFAC, SCN3B, ORM2, H6PD, DKK3, CPE, GPI, MAG, USP5, DPP3, DSCAML1, GPC4, RBKS, LDHA, BTN3A2, CPN2, PBXIP1, SORCS3, KITLG, TMEFF2, GSR, COL15A1, SEMA7A, TIMP1, CTSA, MAPK1, LASP1, MGAT3, LXN, HLA-DRA, PNOC, ATP1B1, KLKB1, PSAP, TMEM132E, FAH, PEBP4, ARPC3, GRIA2, RAB1A, CD84, MAT2A, GAA, IL6ST, FLNC, SPOCK2, SYT11, PTGDS, YIPF3, VMO1, EZR, SFRP2, NRP1, OLFML3, LGMN, LRRN1, CHL1, FGG, CPB1, HBB, AZGP1, RBP4, CPPED1, CDH18, GLRX, YWHAZ, APOA4, CNRIP1, CARTPT, EPHA5, NELL1, HLA-C, B3GNT2, YWHAQ, ECE1, ADCYAP1, VEGFA, NQO2, ADAMTS2, PI16, PDGFRA, PTN, BST2, ACTB, PDIA6, RNASE4, PCDH12, MOG, NPTX1, PET117, GAP43, MRC1, FBLN1, MAN2B2, GABARAP, HSP90AA1, ANTXR1, NLGN2, DYNC1LI2, IGFBP1, TNFSF12, VEGFC, CAMK2B, APOC3, OLFM1, CHST6, GPNMB, CALR, CDH10, PRAP1, COL6A2, CRYM, NTS, EPHA6, TYMP, PROZ, MRPL33, CYCS, MBP, TNC, SOD3, RARRES1, LIPA, POMC, UGGT1, CHST14, HINT1, GALNT1, CDC42EP4, GLA, HTRA2, EPHA7, ASTN2, LTBP1, LAMTOR5, YWHAG, CEND1, ADGRL3, ROBO1, FAM20B, TYRO3, KIRREL3, CFI, CD163, OLR1, HBD, RAB4A, ROBO2, NRN1, PDCD5, FTL, COLEC11, NXPH3, CDH3, CNR1, PFN2, PCYOX1, UNC5A, PLG, CBLN3, TXNRD1, EMILIN2, SDC2, PCDHGC4, BST1, CRELD2, OLFML2A, NPPC, SV2A, UNC5D, MGAT4B, PDGFRL, FIBIN, FAM174A, FAM3B, ADGRG1, PTPRK, MYH1, PAPPA2, RGMA, PLEKHB1, DAG1, SCIN, TF, ADAM15, CADM3, SLITRK6, PCDHA10, GCLC, PLIN3, BKGD, FAM20C, PRDX1, WFIKKN2, EFEMP1, CCK, PCDHGC5, PSMA2, MYL6, COL11A1, EPHB6, PAPLN, SULF2, SELENOP, PRRT1, LOX, FREM2, PCP4L1, IFI30, PON1, OAF, SCGB1A1, TCN2, ADH5, KRT9, NDNF, GOT2, PSMA7, FKRP, CDH5, IGF2, GM2A, NPNT, OSCAR, MGAT1, C1QL4, PCSK2, SDCBP, TAC3, PURA, IDH1, FAM171A1, PVALB, NFASC, LRIG1, CDH6, UQCR10, EPHA10, SPON1, CRISPLD1, NLGN1, DNAJC3, CDC50A, PLXNB3, GLB1, OLFML1, METRN, GALNT10, PSME2, NLGN4X, MAN1A1, MGAT5, ECM2, TPBG, NSG2, CTSL, EFNB3, TPPP3, SIAE, CD14, PZP, GNAI1, B4GALNT1, NCAN, FLRT1, LRRC4C, CLU, CHST7, CTSZ, APOE, LRFN2, TGFBI, APOD, CNPY4, EPHB2, SERPINA6, IDUA, CNTNAP3, SEMA4A, AMBP, TPP1, CDH7, PLBD2, FLNA, FABP4, TMED9, CALU, TMEM108, NCAM1, CSF2RA, CEL, LINGO3, NRXN2, LINGO2, MTAP, RECK, CNPY3, ITGAM, ERBB3, ERVMER34-1, NDST1, DPYSL2, ADA, SNAP25, NCAM2, CA1, EXT1, C1QB, MOXD1, TPM2, CFB, CLIC4, CKM, GDI1, CNTNAP2, GDF10, KIAA1549L, CA11, EPHA4, SPRING1, TRH, NENF, CACNA2D2, ANGPTL2, CFL1, CFHR1, PECAM1, RMDN1, CSRP1, PALM, PNP, BCHE, MDH1, MGAT2, ASAH2B, GPLD1, PRSS27, HAVCR2, CLN5, SEMA3C, CTSD, PLOD1, ENO2, KIAA0319L, C5, LILRB1, ALDOB, TMEM132C, ABHD14A, CX3CL1, H4C1, ATP6AP1, ENPP2, ECRG4, ACO1, TGFBR3, TMPRSS5, UNC5B, DDT, PLXNA1, NSF, CKMT1A, VLDLR, PKM, PPP1R7, H2BC3, ANGPTL1, VASN, GPC6, LHPP, PCDH10, MIF, PRL, GLIPR2, AKR1A1, THBS2, PKDCC, CDH11, CD164, AP2A1, NID1, ANXA2, PHPT1, NEU1, A1BG, DLK1, LRRTM2, PCDHGB7, PPT1, APRT, CA10, FSTL3, HAPLN4, COL3A1, CTBS, GXYLT1, CPD, PCDHA6, PSME1, ACHE, DDB1, APOL1, OPALIN, LRP1B, SPARC, MELTF, ALCAM, EEF2, FUT8, HK1, C8A, MANBA, TMEM59L, PTPRF, AHCY, SERPINE2, TMED3, FAM3A, ST3GAL6, FKBP9, IGFBP6, TNNI2, ACTA1, CGREF1, UBE2D3, MCAM, C9, IGFBP7, COMP, NRGN, CD99, SOD2, RNASE1, CSPG4, CP, FSTL4, COLEC12, KLK7, TUBB, MIA, ST6GAL1, P4HB, DDRGK1, PODXL, CDH12, PXDN, LILRA3, KRT14, ADAMTS1, FKBP2, TXN, CHST10, AJAP1, CAPG, TPST2, GRP, NTRK2, SELL, MDGA2, GRIA4, EBI3, PSMA5, APMAP, SVIP, PTPRG, CADM2, PPBP, BGLAP, CNTN5, HTRA1, GPR180, MPST, LGALS1, PTPRZ1, CD9, NPY, COL18A1, ASPA, NAGA, HSPE1, CYRIB, SEMA4D, LRFN1, PGLS, KLK11, CDH22, CETP, COTL1, LAIR1, ST8SIA4, VSIG4, GDI2, NT5E, LPL, AIF1, AFM, FABP7, STMN1, OMG, C1S, ACTN4, ICAM1, MASP2, CALCB, VCAM1, NDUFB1, GNPTG, ROBO4, GAPDH, SNCB, APOC2, CPXM1, HPX, NECTIN2, PLOD2, GALNT5, NAGPA, GBA1, XYLT2, ST6GAL2, ALAD, TNFRSF21, ENPP4, TTR, CNTFR, CDH20, POMGNT1, RFNG, C1orf21, NPW, CCS, SGCE, NBL1, TINAGL1, B3GNT9, HSPG2, SERPINA5, CDH19, STIP1, GFAP, NPEPPS, RAN, MYL11, NME2, TXNDC5, MDH2, KERA, HEPACAM, SPOCK1, PPIE, IGFBP5, MESD, FAT2, H1-2, AVP, COL23A1, PCDHAC2, OXT, NEDD8, SAA1, SPARCL1, LY6E, NUDC, FAM20A, BDNF, RAB4B, TMSB4X, IGSF21, TMEM25, HS3ST1, NPPB, FCGBP, GPC5, IGF1, CORO1A, CEMIP, HLA-DQB1, QPCT, CAMK2G, STC2, SERPIND1, SNED1, STMN2, SPINT1, CLSTN2, FLRT3, CLEC3B, PTPRS, IDS, C1QA, CYTL1, TMED7, ALDOA, PCDHGA6, MSN, LILRB5, COL21A1, ACP2, RMDN3, EIF5A, FCGR3A, LYZ, NPTX2, ARPC5, EFEMP2, B4GALT3, TKT, SNX12, SIRPB1, RAD23A, EMC10, ITM2A, ZYX, RAC1, PRSS1, ACTR3, ANXA1, HDHD2, SERPING1, ACAT2, ACTN3, WSCD2, AOC3, SYT4, TLN1, HIBADH, PDIA3, POFUT4, CSTB, CHST3, JAM2, DCC, TGFB2, CHST8, AAMDC, ATP1A1, RTN4RL2, UQCC4, MYDGF, UBA52, LECT2, FAM234A, CFD, MB, FAM3C, F13A1, SMPDL3B, SNX3, MBL2, A4GALT, MANEA, CACHD1, MATN2, CHI3L2, PRELP, CTSB, KLK10, ATP5IF1, SLC12A2, C8G, BCAM, HP, MAN2A2, TRIL, COL4A2, PEA15, COL1A2, ANPEP, TMSB10, SQSTM1, PDGFRB, SYT7, LGALS3BP, SECTM1, LRRC4B, MEGF8, OBP2A, MYL1, SERPINA1, CRIP2, PTGR1, OS9, LUZP2, PSMA6, LY6H, CPQ, ATP1A3, KRT2, EPB41L2, SNCA, NRCAM, RNF130, DPP7, HMGN2, B3GAT3, PCP4, PRPS1, COL14A1, ATP1A2, MLEC, FUT1, STX1B, DLD, SHISA6, CLSTN3, OMD, PCDH17, RAB10, HSP90B1, INAFM1, SEMA3F, DDAH2, HSPA1A, RTN4RL1, PGM2, SUMF2, SRGN, GPC1, ITM2C, TPM4, FCGR2A, SLC3A2, LAIR2, SEMA6A, EFCAB14, PDCD6IP, DEFB1, PTPRN2, ARHGDIA, GRIA3, PCDHB9, CRHBP, GSN, S100A11, PON3, DPEP2, HSPB1, ITIH4, PROS1, RTBDN, SCN1B, EFNB1, BIN1, B4GALNT4, PCMT1, C2, CPN1, TAGLN2, GDA, CANT1, IL1R2, CAMK2A, HSPA2, ERAP1, GAS6, SPP1, PRDX2, F11, FUCA1, DCHS1, ST6GALNAC5, EMILIN1, MERTK, RDX, PCDHGB2, PDIA4, SERPINE1, ANG, SEMA6B, C1QL2, HLA-E, CHRDL1, WARS1, PROCR, AKR1C1, CHST12, PRRT2, CRK, DSC1, IGFBPL1, SERPINI1, LFNG, RELT, PSMB1, ZFPL1, GOT1, SDF4, HLA-A, AP2A2, LCAT, NEGR1, SEMA4B, VAPA, PDCD1LG2, NEO1, CRYZ, ITIH1, IGFBP4, CNTNAP4, TCTN3, FKBP1A, OSTM1, SPRN, CFHR2, SPINT2, ADIRF, S100B, LRTM2, FETUB, LAYN, ASTN1, KNG1, KCTD12, PGM1, PTPRM, SERPINB1, CD55, WSCD1, SORCS2, MMP14, PTPRD, PCDHB5, BASP1, DHH, TXNDC15, MANEAL, KRT5, FSCN1, TIMP2, AKR1B1, GALNT16, EXTL2, CLIC1, PLXDC1, COL5A2, SBSN, FAHD1, GDF15, BACE1, TPI1, HAGH, IGLON5, C7, EFNB2, TNFSF13, LRFN5, MMP2, HEXB, EDIL3, EMILIN3, IGFBP2, B3GALNT1, F5, CNTNAP5, INAFM2, ITIH3, HMCN1, IL6R, CNDP2, ENTPD4, HYAL1, TIE1, UCHL1, RNF11, PSMA1, CPM, APP, PITHD1, GOLM2, GLDN, QSOX2, NOMO2, CSF1R, ATIC, METRNL, SORL1, ACE, KRT6A, ST13, BLVRB, CST6, KRT1, BLMH, CTSH, ACYP2, PLOD3, HMGB1, CXCL12, SKP1, BMP6, MYH4, CPAMD8, JAML, ENOPH1, BTD, TMEM178A, MAN2A1, ZP2, GALNT15, TFRC, CA3, BRINP1, FAM219B, LAMB1, SCG2, SCG5, NECTIN1, CA2, PCSK6, MATN3, TNFRSF11B, CHIT1, CRTAC1, CFH, NPC2, VIT, SEMA3A, PCDHGC3, NRXN3, CDH2, TPM1, PAFAH1B1, ROR1, F9, FDPS, CHGB, ANXA5, TBCA, ABI3BP, LMAN1, MAN2B1, GUCA2A, PRKAR1B, MTPN, FGL2, CADM1, AEBP1, PCDHA7, C16orf89, UNC5C, LRP8, GANAB, HSPA13, CA14, HS6ST3, F3, SEZ6L, LILRA4, PREP, F13B, FAM234B, POFUT3, LDLR, CCL14, STMN3, VGF, LY75, S1PR1, ICAM2, LAMA5, MARCO, IAH1, TNXB, BCAN, EDNRB, MMRN2, WIF1, IMPA1, CPA4, CD109, DPT, LINGO1, CAMK2D, LAP3, ENO1, CHST11, MPI, IGSF8, PDGFD, DBNL, THBS1, PIGR, LAMC1, TPT1, AP1B1, PLAUR, CNPY2, FGFBP2, RNH1, PPP2R1A, CTSF, HLA-B, ESD, ECM1, EIF4B, CSPG5, FGFR3, CORT, SLC39A6, PSMD9, RCSD1, IL1RAP, DSCAM, FGFR2, THY1, PPP3CA, CLUL1, SEMA3G, CREG1, TMED4, LTA4H, PSMA4, CRELD1, SCG3, CNDP1, NUTF2, GABARAPL2, SRPX, CD8A, PCDH9, ANK1, PAFAH1B3, CHID1, FGB, PCDHGB5, ATP2A1, C8B, PLD3, LCP1, VCP, LAMTOR3, RTN1, PCSK1, VNN1, PLXNB1, GRB2, HAMP, GGCT, LEP, IGFBP3, SERPINC1, CXADR, CAT, PCDHGA12, GCHFR, PSMA3, PRNP, GFRA1, SPP2, AQP4, RARRES2, NRXN1, MST1, APLP1, HS6ST1, VWA7, SPOCK3, FBN1, HSPA8, VWA1, MYH2, MSLN, FBLN2, GDF11, DNER, UBE2D2, GC, ALDH1A1, VAMP2, BTN2A1, LRRC4, SIRPA, CA12, CD44, ANGPTL7, ARSG, MAP1LC3B, ERP44, CAPZB, HLA-DPB1, AMY2B, TAGLN, GPX3, PRCP, APOA1, SEMA4C, SEZ6L2, IFNGR1, EFNA1, MDP1, ISLR, ATP1B2, GSTO1, TPD52, RPH3A, CDH8, GOLM1, RGMB, GGH, FJX1, CD74, SCRN1, STX12, YWHAE, PCDH1, SYN1, NPTXR, SHISA5, SORCS1, DSG2, LGALS3, C1QTNF3, NAXE, VSNL1, AHSG, COL1A1, CUTA, ADGRL2, MGAT4A, LTBP2, DNASE1L1, PODN, ADM, COCH, PYGM, DCN, UBE2N, ADAM28, ITGB1, CPXM2, LMAN2, IGSF1, RCN1, TXNRD2, SCPEP1, PCDH19, RELN, VSTM2B, OSTN, NCR3LG1, FBLN5, GSTP1, BPGM, PAM, MSTN, RCN2, PSAT1, TAGLN3, TPM3, SCN2B, UBL3, NID2, LUM, MASP1, SPON2, FTH1, MAN1C1, B2M, BAALC, AGT, ARSB, VTN, STC1, NRP2, B4GAT1, HRG, UBE2V1, CAPZA2, PRDX6, NTNG2, SHISA8, APOC1, CHST15, THBS4, SEMA6D, ACP1, SHH, CNTN4, SFRP4, LTF, PSMB4, LRP11, ATP1B3, LBP, CNTN3, TGOLN2, CRP, APOA2, F12, LYVE1, TOLLIP, TBCB, SLITRK1, CDH13, HAPLN2, ART3, TOM1, AMIGO2, CALB1, CRABP1, CAP2, FSTL1, TXNDC17, ADAM10, THBS3, OXR1, LRTM1, TENM2, B4GALT2, COL6A1, IL18BP, ADGRB3, SIRPB2, CD33, GALNT2, ADAMTS4, GALNT6, BAMBI, CLEC11A, S100A9, PFN1, VCL, ENDOD1, CDH1, ASGR2, PTPRR, SOD1, FUCA2, LTBP4, TALDO1, BGN, ST6GALNAC1, CRB2, CPLX2, DSC2, WFDC1, GALNS, TSKU, NIF3L1, SPTB, ADAMDEC1, GOLIM4, HBG1, CCER2, DNAJB11, POTEJ, CDH9, NTM, QSOX1, DTD1, KRT16, DSTN, HSPA6, PRRG1, TXNL1, FCGRT, SIRPG, HEPH, NETO1, CD248, PRDX5, BMP7, BOC, EDN3, SLC12A5, F2, PTPRJ, TNR, PPIB, MFGE8, NAGLU, LARGE1, CBLN2, DNM1, C1orf56, APCS, GLOD4, CLMP, SLITRK5, HEG1, PARK7, TMEM132B, PEBP1, DNASE2, CFL2, ARSA, SNCG, OLFM2, PGK1, ITIH2, ENTPD6, LRG1, SCRG1, SARAF, SIL1, SEMA6C, LSAMP, C1QTNF4, DPP10, ADAMTS3, CHST1, L1CAM, GFRA2, UBE2V2, PCDHB15, CD177, G6PD, HABP2, ERFE, LILRA2, EPDR1, C4B, ACP5, LAMC3, MFAP4, SERPINA3, PRDX3, MRC2, BPNT1, LDHB, OTUB1, NAXD, NHLRC3, ARL8B, ARHGDIB, EGFLAM, B3GNT8, HSP90AB1, WDR1, SLC24A2, DDR1, ANXA6, SDC3, YWHAB, PCSK9, PPIC, DNASE1, KLK6, SUMF1, SERPINA4, PDYN, PTPRN, TM9SF3, ADPGK, PEPD, CHGA, ITM2B, CST3, CDH4, ADAM9, TPST1, TIMP4, LAMA4, ATP6AP2, FRZB, PAMR1, DCBLD1, TRHDE, CTSO, SFTPD, DBI, KIT, FOLH1, SELENBP1, COL12A1, FLRT2, DSC3, GALNT18, PDGFA, B3GNT7, S100A4, CHI3L1, CD300LF, WBP2, C4A, FGA, MMP17, ASAH1, CDH15, NICOL1, SELENOF, PCOLCE, MMP15, CACNA2D3, IGF2R, AP2B1, ATF6, KRT10, SHBG, CELSR2, C1R, IGFALS, PKLR, PGAM1, SEMA3D, RELL1, ADAM23, ICAM5, LAMB2, OGN, FLT3LG, PPP1CA, RNASE2, CHRD, CBR1, PGA3, DDI2, EFNA3, MANSC1, PTPRT, C1QL3, DMKN, ME1, LRIG2, PLXDC2, PVR, RNF13, GALNT11, GJA1, SERPINB9, RBP3, ENO3, PAFAH1B2, PPIA, CHADL, C1RL, PTHLH, TENM1, XXYLT1, SLC39A10, PLA2G15, SSC5D, NTNG1, CTSS, CD58, SERPINA10, MPZ, FCN3, ITIH5, CALY, C4BPA, ARPC4, FAIM2, ORM1, MINPP1, EXT2, FKBP4, MXRA8, CRISP3, QPCTL, AGRN, FAT1, DYNLL2, SST, PDGFB, SIGLEC14, RAB6A, ADAMTS8, ADGRL1, NUCB2, NXPH1, MYOC, FGFR1, DNPH1, WNT4, PRSS8, GSTM2, CBLN4, PSMB2, CPB2, PCBP1, SPTA1, SERPINB6, RTN4R, NUDT9, CSF1, NUDT3, OPCML, S100A6, NUDT5, POTEE, SLITRK2, ALB, ICOSLG, MET, PILRA, C1GALT1C1, LAMP2, EGFR, ISLR2, CA4, ADAM11, FBLN7, ITGBL1, SLITRK3, UGP2, PTPA, GPR37, PCDH8, APOF, SPESP1, PCDH7, SLC8A2, HAPLN1, MYH9, SELENOM, BSG, ITFG1, SDC4, ILDR2, CTSC, SPINK5, VCAN, PROC, LRP1, ADAM17, MAN1B1, JMJD8, QDPR, FNDC1, SERPINF1, EFNA5, EXTL3, CAND1, RAD23B, CD99L2, PLXNB2, HILPDA, UST, SEMA3B, PRRT3, HSPD1, GAL3ST4, CNTN6, PGRMC1, DCBLD2, AK1, REXO2, C11orf87, HNRNPA2B1, PODXL2, UFD1, CKB, FN3KRP, XYLT1, GALNT13, APOB, LAMA2, C6, CACNA2D1, LSR, SUSD5, SMPDL3A, APOH, SAA4, CANX, IL17D, MDGA1, PPM1L, NXPH4, ATOX1, RNASE6, RPIA, PDXP, VWF, NSFL1C, HEXA, VSTM2A, PGP, CXCL16, PGLYRP2, LIPG, FABP5, ENPP6
